Paper: PMC7330686
Gene lists read by software from the paper's tables and supplementary files (Rummagene). Names were converted to human gene symbols, whatever the organism studied; row order is not kept.

Column: jcav11p4652.nxml--Abbreviation
Caption: Table **1**  List of direct interactive items with CYP1B1EPHX1COMTHSD17B1HSD17B6AHRHSD17B2CYP1A1HSD17B7AKR1C3SULT2A1IDO1IDO2CYP2B6ASMTHSD17B8HSD17B12LRTOMTGSTM1GSTP1UGT1A6
Genes (20): AHR AKR1C3 ASMT COMT CYP1A1 CYP2B6 EPHX1 GSTM1 GSTP1 HSD17B1 HSD17B12 HSD17B2 HSD17B6 HSD17B7 HSD17B8 IDO1 IDO2 LRTOMT SULT2A1 UGT1A6
